Paper: PMC4193910
Gene lists read by software from the paper's tables and supplementary files (Rummagene). Names were converted to human gene symbols, whatever the organism studied; row order is not kept.

Column: 1471-2199-15-24.pdf-4-Gene
Genes (14): GLA, A4GALT, GLB1, B3GALNT1, YWHAZ, GBA1, HEXA, HSP90AB1, B4GALT6, NAGA, SDHA, GBGT1, UGCG, HEXB
